Source: Rummagene, which extracts columns of genes from supplementary tables. Genes are given as human symbols even where the study used another organism, and not in the table's order.

Genes (1439): AARSD1 ABCA12 ABCA13 ABCA4 ABCC3 ABHD12B ABL2 ACAN ACAP1 ACHE ACSL6 ACTBL2 ACTC1 ACTG2 ACTN1 ACTN3 ADAD1 ADAM12 ADAM19 ADAM23 ADAM8 ADAMTS14 ADAMTS16 ADAMTS4 ADAMTSL1 ADCYAP1 ADGRA2 ADGRB2 ADGRF1 ADGRF4 ADGRG5 ADORA2B ADRA2A ADSS2 AEBP1 AEN AGR2 AGR3 AIM2 AK4 AKR1D1 ALDH18A1 ALDH1A3 ALDH1B1 ALDH3A1 ALKAL1 ALPK2 ALX1 AMPD1 AMPD3 ANGPTL2 ANGPTL6 ANK1 ANK2 ANKH ANKRD22 ANKRD36B ANKS4B ANO1 ANO4 ANTXR1 ANXA10 APLN APLNR APOBEC3C APOBEC3F APOBEC3H APOE AQP3 AQP5 ARFGEF3 ARHGAP20 ARHGAP22 ARHGAP39 ARHGEF25 ARID5B ARL14 ARL15 ARL4C ARL5B ARMH4 ARPP21 ASB2 ASB4 ASB5 ASIC1 ASPHD1 ASPHD2 ASPN ASPNAT ATAD3B ATF3 ATP10B ATP1B1 ATP1B2 ATP6V0D2 ATP8B4 ATRNL1 B3GNT3 BAAT BACE2 BAG2 BASP1 BATF BATF3 BBS5 BCAS1 BCHE BCL11A BCL11B BCL2 BCL2A1 BCL2L14 BCL3 BDKRB1 BDKRB2 BEND6 BFSP2 BHLHE22 BHLHE40 BHLHE41 BICD1 BID BIK BIRC3 BLK BLNK BMAL2 BMP2K BMP4 BMP7 BMP8A BNC1 BNC2 BOC BPIFB1 BRINP3 BTLA BYSL C12orf42 C1QTNF2 C1QTNF3 C1QTNF6 C1orf54 C3 C4B C8orf34 CABYR CACNA1G CADPS CALB2 CALML4 CAPN13 CAPN6 CARD11 CARD14 CASP3 CATSPERB CBLN4 CBY2 CCDC136 CCDC138 CCDC146 CCDC3 CCDC71L CCDC80 CCDC83 CCL1 CCL11 CCL13 CCL19 CCL2 CCL20 CCL21 CCL3 CCL5 CCL7 CCL8 CCN1 CCND2 CCR3 CCR5 CCR6 CCR7 CCSER1 CD163L1 CD19 CD1A CD1B CD1C CD1E CD2 CD200 CD200R1 CD209 CD24 CD248 CD27 CD28 CD38 CD3D CD3G CD48 CD5 CD6 CD69 CD70 CD72 CD79A CD79B CD83 CD8A CD8B CD96 CDC42 CDCA7 CDCP1 CDH11 CDH2 CDH3 CDHR5 CDKN1A CDKN2A CEMIP CEP152 CEP43 CERK CFAP52 CFAP69 CFB CFH CFHR3 CFI CGREF1 CH25H CHEK1 CHEK2 CHI3L1 CHIT1 CHN1 CHN2 CHRD CHRDL2 CHST6 CHST8 CHSY1 CHSY3 CIB2 CIMAP1B CKAP2 CKM CLC CLCA2 CLCF1 CLDN1 CLDN14 CLDN2 CLEC11A CLEC4C CLEC4G CLGN CLIC6 CLIP3 CLMB CLMP CLSTN3 CLU CNGA1 CNIH3 CNKSR3 CNN1 CNTN3 CNTNAP2 COCH COL10A1 COL12A1 COL14A1 COL15A1 COL16A1 COL17A1 COL18A1 COL1A1 COL1A2 COL22A1 COL24A1 COL25A1 COL3A1 COL5A1 COL5A2 COL6A3 COL7A1 COL8A2 COLEC11 COMP COX6B2 COXFA4L3 CP CPA6 CPE CPNE4 CPNE5 CPNE7 CPXM1 CPXM2 CPZ CR2 CRABP2 CRACD CREB3L2 CREM CRIP1 CRISPLD1 CROT CRYM CST1 CTHRC1 CTLA4 CTNNA2 CTSE CTSG CTSK CTSL CTSV CUX2 CXCL1 CXCL10 CXCL12 CXCL13 CXCL14 CXCL3 CXCL6 CXCL8 CXCL9 CXCR3 CXCR5 CXXC5 CYGB CYP1B1 CYP24A1 CYP4F22 CYSLTR1 CYTIP CYTL1 DACH2 DACT1 DACT3 DAPL1 DAPP1 DBN1 DCANP1 DCLK1 DCX DDIT4L DEF6 DENND5B DEPDC7 DERL3 DES DGKA DGKE DGKI DHRS9 DIO2 DIPK1A DIRAS2 DIRAS3 DKK1 DLG2 DMP1 DNAJB5 DNAJC12 DNAJC22 DNER DNM1 DOCK10 DOCK3 DOK5 DPEP1 DPF3 DPYS DPYSL3 DQX1 DRC9 DRD5 DSC3 DSG3 DSP DST DTWD2 DTX1 DUSP10 DUSP14 DUSP2 DUSP4 DUSP5 DYRK2 DYRK3 DZIP1 DZIP3 E2F3 E2F7 E2F8 EAF1 ECEL1 EDN2 EEIG1 EFCAB11 EFHC2 EFNA4 EFNA5 EFNB3 EGFL6 EGFLAM EGR1 EGR2 EGR3 EGR4 EID3 EIF5A2 ELF3 ELMOD1 EMB ENC1 ENPP3 ENPP5 ENTHD1 ENTPD7 EPHA10 EPHA3 EPHA8 EPHB1 EPHB2 EPHB3 EPSTI1 EPX EREG ERF ERICH5 ERO1B ESPN ESR2 ETV6 ETV7 F12 F2RL2 F5 FAAH2 FAM110C FAM124A FAM131B FAM133A FAM169A FAM171B FAM20A FAM229B FAM43B FAM81B FAM9C FANK1 FAP FASLG FAT1 FBLIM1 FBLN2 FBXO16 FBXO32 FCMR FCRL2 FCRL5 FCRLA FCRLB FDCSP FERMT1 FGF1 FGF13 FGF14 FGF18 FHL2 FHOD3 FIGNL1 FILIP1L FJX1 FKBP11 FLNC FMO1 FNDC1 FNDC4 FNDC5 FOSB FOSL1 FOSL2 FOXC1 FREM1 FRK FRMD5 FRMD6 FRZB FSIP1 FUT2 FUT8 FYB1 GABBR2 GABPB1 GABRA2 GAD1 GADD45A GALNT14 GALNT16 GALNT6 GATM GBP5 GCKR GCNT3 GDA GDF15 GDF3 GDF6 GEM GEN1 GFI1 GGT6 GJB2 GJB3 GJB5 GLB1L3 GLI1 GLI2 GLIPR1 GLIS1 GLT8D2 GM2A GNB5 GNG2 GNL3 GOLGA3 GOLM1 GPAM GPR137B GPR171 GPR174 GPR18 GPR183 GPR68 GPR87 GPRASP1 GPSM3 GPT2 GPX7 GPX8 GRAP2 GREM1 GREM2 GRIN2A GSDME GSTA1 GSTA2 GSTA3 GSTA5 GZMK H4C11 H4C12 HAGHL HAMP HAPLN3 HAS1 HAS2 HBA2 HBD HCST HDAC9 HDC HELB HEPACAM HERC4 HES2 HES4 HGF HHAT HHIPL2 HHLA2 HIF1A HILPDA HIVEP1 HIVEP2 HLA-DPB1 HMGA2 HMGB3 HOMER3 HOXB8 HOXC9 HOXD8 HPSE2 HRH1 HRK HS3ST1 HS3ST3A1 HS6ST1 HS6ST2 HS6ST3 HSH2D HSP90B1 HSPA13 HSPA4L HSPB3 HTR1F HTR2A HTR2B HTRA4 ICOS IER3 IER5L IFI16 IFITM1 IFNE IGDCC4 IGF1 IGFBP2 IGFBP4 IGFBP7 IGFBPL1 IGFL2 IGK IGLL1 IGLL5 IGSF9 IKZF2 IL11 IL12RB2 IL13 IL13RA2 IL17B IL17RD IL1B IL1RAPL1 IL1RN IL20 IL20RB IL21R IL23A IL24 IL2RB IL33 IL4 IL4I1 IL5RA IL6 IL7 INAVA INHBB IRAG1 IRF4 ITGA11 ITGA2 ITGA4 ITGA7 ITGB1BP2 ITGB3 ITGB4 ITGB8 ITGBL1 ITK ITM2C ITPKA ITPRIPL1 IVL JAK3 JCHAIN JSRP1 JUNB KAZALD1 KBTBD8 KCNA2 KCNC1 KCND2 KCNE4 KCNE5 KCNF1 KCNH8 KCNJ14 KCNJ5 KCNK2 KCNMA1 KCNMB2 KCNN3 KCNN4 KCTD8 KIAA0930 KIAA1143 KIF19 KIF26B KIF2A KIF7 KIRREL1 KIRREL2 KIT KLHDC7B KLHDC8A KLHL13 KLHL25 KLHL34 KLHL4 KLHL41 KLK7 KLK8 KREMEN2 KRT12 KRT13 KRT14 KRT15 KRT16 KRT17 KRT23 KRT37 KRT40 KRT5 KRT6B KRT6C KRT81 KYNU LAG3 LAMP5 LAX1 LCK LCN2 LDLRAD4 LEMD1 LGALS12 LGALS2 LGALS7 LGALS7B LGI2 LHX2 LIF LIMD2 LINGO1 LIPC LIPG LITAF LMAN1 LMF1 LMNB1 LOXL1 LOXL2 LOXL4 LPCAT2 LRGUK LRIG3 LRP12 LRRC15 LRRC17 LRRC4C LRRC55 LRRN1 LRRN2 LRRTM3 LSP1 LTB LTBP1 LTBP2 LUM LURAP1 LUZP2 LXN LY6D LY75 LY9 LY96 LYPD1 LYPD3 LZTS1 MACC1 MACROH2A2 MADCAM1 MAGED4B MAP3K7CL MARCHF3 MARCHF4 MB MC1R MCHR1 MCMDC2 MCTP1 MDFI MDK MEDAG MEI1 MEOX1 MESP1 METRNL METTL1 MEX3A MEX3B MEX3C MFAP2 MFAP4 MFSD6L MIA MICALL2 MKX MLF1 MLIP MLLT11 MMP1 MMP10 MMP11 MMP12 MMP13 MMP16 MMP3 MMP7 MND1 MOXD1 MRGPRF MS4A1 MSC MSMB MSX2 MTCL1 MTHFD1L MTTP MUC20 MUC4 MUCL1 MX2 MXRA5 MYBL1 MYBPC2 MYBPH MYC MYCN MYH2 MYO1E MYO3B MYOM1 MYPN MZB1 N4BP2L1 NABP1 NAMPT NAP1L3 NBEA NBPF1 NCOA7 NCS1 NECTIN1 NECTIN4 NEFL NEK11 NEK6 NELL1 NELL2 NETO1 NFATC1 NFATC2 NFE2L3 NFKBIE NGEF NGFR NHERF1 NHS NIBAN3 NINJ1 NKAIN2 NKX6-1 NKX6-2 NLGN3 NLGN4Y NLRP7 NMNAT2 NNMT NOCT NOLC1 NOPCHAP1 NRAP NREP NRXN2 NSG1 NT5E NTF3 NTN1 NTN3 NTRK1 NTS NXPE4 OAF OCIAD2 OGDHL OGN OLFML2B OSBPL10 OSM OSR2 OVOL1 OXCT2 OXTR P2RY6 P2RY8 P3H3 P4HA3 PACSIN1 PAK3 PAM PAMR1 PAPPA PARD6G PAX9 PCDH7 PCDHB12 PCDHB14 PCDHB7 PCP4 PCSK1 PCSK1N PDCD1 PDCD4 PDE10A PDE11A PDE1A PDE4B PDE5A PDE7B PDGFD PDGFRL PDIA4 PDK1 PDLIM3 PDLIM4 PFKP PGBD5 PGLYRP4 PGM2L1 PHF21B PHKG1 PHLDA1 PHLDA2 PHTF2 PHYHIP PIEZO2 PIK3CG PIM1 PIM2 PIP PITPNM1 PKIB PLA2G2A PLA2G7 PLAU PLAUR PLCH2 PLD4 PLEK PLEK2 PLEKHA4 PLEKHG1 PLEKHN1 PLK2 PLK4 PLOD2 PLPP2 PLPP5 PLPPR4 PLXDC1 PLXNA4 PMAIP1 PMCH PMEPA1 PNMA3 PNOC PODNL1 PODXL2 POF1B POSTN POU2AF1 PPFIA2 PPIL4 PPM1E PPM1H PPM1J PPP1R14C PPP2R2B PPP2R2C PRDM1 PRDM9 PRG2 PRKACB PROM1 PROM2 PROX1 PRR15 PRR7 PRRT2 PRRX1 PRRX2 PRSS2 PRSS22 PRTFDC1 PRUNE2 PSCA PSD3 PTCD2 PTGER1 PTGER4 PTGES PTGS2 PTH2R PTHLH PTP4A3 PTPN22 PTPN7 PTPRCAP PTPRH PTPRN2 PTPRZ1 PVRIG PXDNL QSER1 RAB23 RAB27B RAB30 RAB33A RAB37 RAB3B RAB3C RAB3IL1 RAB6B RAB7B RAC2 RALGPS2 RAMP1 RAP1GAP2 RAP2B RARRES1 RASGRP1 RASL11B RBFOX1 RBM38 RBP5 RCAN1 RCAN2 REEP2 RELB RET RFK RFLNA RGMA RGPD2 RGS1 RGS10 RGS13 RGS17 RGS2 RGS20 RGS22 RGS4 RGS5 RHBDL2 RHOD RHOH RHOV RHOXF1 RHPN1 RIMS2 RIPK2 RMI2 RND3 RNF122 RNF150 RNF19B ROBO1 ROBO2 ROR2 RPL31 RPRM RPRML RRAD RSPH9 RUNX1 RUNX3 S100A2 S100B SAA4 SACK1A SACK1B SACK1D SACK1F SACS SALL4 SAMD11 SAMD4A SAMSN1 SBNO2 SCAMP5 SCARA3 SCG2 SCG5 SCGB3A2 SCN3A SCRG1 SCUBE2 SDC1 SDK2 SDS SDSL SEC11C SEC24A SEC24D SEL1L3 SELE SELENOM SEMA3A SEMA3C SEMA7A SEPTIN1 SEPTIN6 SERINC2 SERPINB13 SERPINB2 SERPINB3 SERPINB4 SERPINB5 SERPIND1 SERPINF1 SERPINI1 SERTAD4 SETD9 SEZ6L SFN SFRP1 SFRP2 SFRP4 SH2D1A SH2D2A SH3BGR SH3PXD2A SHISA6 SHOX2 SIDT1 SIGLEC15 SIT1 SIX1 SIX4 SKAP1 SKIL SLA2 SLAMF1 SLAMF7 SLC16A14 SLC16A2 SLC16A7 SLC22A4 SLC26A4 SLC27A2 SLC28A3 SLC29A3 SLC2A1 SLC2A5 SLC30A1 SLC35F3 SLC38A4 SLC39A6 SLC41A2 SLC45A3 SLC47A2 SLC4A11 SLC4A3 SLC4A7 SLC52A1 SLC5A8 SLC60A1 SLC6A1 SLC7A1 SLC7A5 SLCO1B3 SLFN13 SLITRK5 SLN SMAD3 SMARCC1 SMIM43 SMO SMOC1 SMOC2 SMPD3 SMPDL3B SMPX SMR3A SNAP25 SNAPC1 SNCAIP SOAT2 SOCS1 SOCS3 SORCS2 SORD SOWAHA SOX11 SOX4 SOX8 SP140 SPACA3 SPAG4 SPATA18 SPATA31A1 SPDEF SPEG SPHK1 SPIB SPINK1 SPINK13 SPINK5 SPINK6 SPNS3 SPOCD1 SPP1 SPRR1A SPRR1B SPRR2D SPRY1 SPSB1 SRD5A2 SRSF12 SSPN SSR4 SSTR2 SSUH2 ST6GALNAC1 ST8SIA1 ST8SIA4 STAB2 STAG3 STAMBPL1 STAP1 STAR STARD5 STAT4 STEAP1 STEAP2 STEAP3 STEAP4 STK17A STK38L STMN2 STMN3 STRA6 STRC STX1A STYK1 SULF1 SULF2 SUSD3 SUSD4 SV2B SVOPL SYNDIG1 SYNGR1 SYNJ2 SYT12 SYT6 SYTL1 SYTL2 TAC1 TAFA5 TAGAP TBC1D10C TBX1 TCF3 TCF7 TCL1A TDO2 TDP1 TENM4 TENT5C TESC TEX11 TFF3 TFPI2 TGFB2 TGFB3 TGFBI THBS1 THBS2 THBS4 THPO THY1 TIFA TIGIT TIMD4 TIMP1 TIMP2 TLL2 TLR10 TM4SF19 TMC5 TMEM117 TMEM121 TMEM130 TMEM132A TMEM154 TMEM156 TMEM158 TMEM176A TMEM176B TMEM182 TMEM200A TMEM217 TMEM229A TMEM35A TMEM45A TMEM59L TMEM70 TMEM71 TMEM98 TMPRSS4 TMSB15B TNC TNFAIP3 TNFAIP6 TNFRSF11B TNFRSF12A TNFRSF13B TNFRSF17 TNFRSF18 TNFRSF21 TNFRSF25 TNFRSF4 TNFRSF6B TNFRSF9 TNFSF11 TNFSF13B TNFSF14 TNIP3 TNN TNNI2 TNS4 TP53INP1 TP63 TPBG TPM4 TPPP3 TRAF1 TRAF3 TRAF3IP3 TRAF5 TRAT1 TRIB1 TRIM2 TRIM29 TRIM36 TRIM47 TRO TRPS1 TRPV4 TSHZ2 TSHZ3 TSKU TSLP TSPAN1 TSPAN11 TSPAN2 TSPAN5 TSPAN6 TSPEAR TTC23 TTC39C TTLL3 TTR TTYH1 TUBB2A TUBB2B TUBB3 TWIST1 TXLNB UAP1 UBASH3A UBD UBQLN1 UBXN10 UCHL1 UCK2 UCP2 UGCG UGT1A6 UHRF1 UNC5CL USP9Y UTP25 VASN VAT1L VCAM1 VCAN VLDLR VMO1 VMP1 VPREB3 VSIG1 VSNL1 VSTM2L VTCN1 VWA1 VWCE WDR35 WDR43 WDR64 WEE1 WFIKKN2 WNT10A WNT4 WSCD2 WT1 XBP1 XCL1 XCL2 XG XKR4 XPR1 ZAP70 ZBP1 ZBTB32 ZC3H12A ZCCHC18 ZFHX2 ZFP36 ZFP42 ZFP69B ZG16B ZMAT3 ZNF141 ZNF174 ZNF215 ZNF267 ZNF385D ZNF436 ZNF469 ZNF521 ZNF676 ZNF683 ZNF790 ZNF80 ZP3
Column: 12950_2021_284_MOESM1_ESM.xls-vs_IPF-IPF-UP
Caption: are significantly upregulated in IPF [22] but downregulated by esomeprazole (Fig. 9 and Table S**1**)  Additional file 1: Table S1. Comparison and overlap of differentially expressed genes in control and esomeprazole treated IPF lung fibroblasts from the Library of Integrated Network-Based Cellular Signatures (LINCS) database. The data shows that there are 2879 genes that are differentially expressed in the IPF cells and of which 141 genes overlap with differentially expressed genes following esomeprazole treatment. In the first tab of the spreadsheet, the 45 esomeprazole downregulated genes are indicated in blue and the 34 esomeprazole upregulated genes are shown in orange

Genes (1280): AASS ABCA10 ABCA3 ABCA6 ABCA9 ABCB6 ABCC10 ABCC6 ABCC8 ABHD6 ABL1 ABTB1 ACACB ACADL ACAT1 ACAT2 ACCS ACE2 ACP3 ACR ACRBP ACSL1 ACSM3 ACSM5 ACSS1 ACSS2 ACVRL1 ACYP1 ADAMTS2 ADAMTSL3 ADARB2 ADCY5 ADD1 ADGRB3 ADGRF5 ADGRG6 ADGRL2 ADGRV1 ADH1A ADHFE1 ADI1 ADIPOR2 ADORA3 ADPRH ADRA1A ADRA1B ADRB1 ADRB2 AFAP1L1 AFDN AFF2 AFF3 AFMID AGER AGPAT2 AGTPBP1 AGTR1 AHNAK AJAP1 AJUBA AK1 AKAP19 AKAP9 AKR1C1 AKR1C3 AKR1C4 ALCAM ALDH1L1 ALDH2 ALDH6A1 ALOX12 ALOX15B ALOX5AP ALPP AMDHD1 ANG ANGPT1 ANGPTL1 ANGPTL7 ANK3 ANKFY1 ANKRD2 ANKRD29 ANKS1A ANXA3 AOC3 AOX1 APOD APOH APOL3 APOL4 ARAP3 ARFGEF3 ARG1 ARHGAP10 ARHGAP24 ARHGAP28 ARHGAP29 ARHGAP31 ARHGAP44 ARHGEF10 ARHGEF26 ARMC12 ARMC9 ARRB1 ARRDC2 ARSK ART4 ASAH1 ASL ASRGL1 ATOH8 ATP13A4 ATP1A1 ATP1A3 ATP1A4 ATP23 ATP8A2 AUTS2 AXIN2 AZGP1 B3GALNT1 B3GALT2 B3GNT2 B3GNT7 B3GNT8 BAIAP2 BCAT2 BCL2L2 BDNF BEND7 BEX1 BEX2 BEX5 BFAR BFSP1 BLTP1 BLVRB BMPER BMPR2 BMX BNIP3 BRI3 BRINP1 BTNL3 BTNL8 BTNL9 C1orf115 C1orf116 C1orf198 C1orf21 C1orf210 C2 C20orf202 C7orf25 CA2 CA3 CA4 CACNA1D CACNA1H CACNA2D2 CACNA2D3 CACNB1 CACNB4 CADM1 CALCOCO2 CAMKMT CAMSAP3 CAPN3 CARD6 CARF CARMIL1 CASKIN2 CAT CAV1 CAV2 CAV3 CAVIN2 CBFA2T3 CBS CCBE1 CCDC141 CCDC38 CCDC68 CCDC69 CCDC71 CCDC9B CCK CCL23 CCL26 CCM2L CCN5 CCNB1IP1 CCNB3 CCND3 CD109 CD163 CD177 CD300LG CD302 CD36 CD47 CD59 CD5L CDC25B CDC42BPA CDCA7L CDH10 CDH13 CDH19 CDH5 CDK19 CDKL1 CDKL5 CDKN1C CDKN2D CDO1 CEACAM19 CEACAM21 CEACAM4 CEBPA CEMIP2 CENATAC CERS2 CES1 CFLAR CGN CGNL1 CHI3L2 CHML CHPT1 CHRM2 CHRM3 CIT CLCN4 CLDN18 CLDN5 CLEC14A CLEC1A CLEC1B CLIC2 CLIC3 CLIC5 CLN3 CLSTN2 CMTM8 CNR1 CNTN6 CNTROB COA8 COBLL1 COL4A3 COLGALT2 COMTD1 CORO6 COX4I2 COXFA4L2 CPAMD8 CPB2 CPM CPNE2 CRAMP1 CRK CRTAC1 CSF2 CSF3R CSNK2A1 CSPG4 CTDSPL CTH CTNNBIP1 CTNND1 CTNND2 CXADR CYB5A CYBRD1 CYP2B6 CYP2R1 CYP3A4 CYP3A5 CYP3A7 CYP4B1 CYP51A1 DAAM1 DAAM2 DAPK1 DAPK2 DBT DCXR DEFA3 DEFA4 DEFA6 DENND3 DERA DGAT2 DGKG DHCR24 DHCR7 DIAPH3 DIO3 DIPK1B DISP1 DKK2 DLC1 DMTF1 DNAH17 DNM2 DOCK11 DOCK4 DOCK6 DOCK9 DOK4 DSEL DTNA DUOX1 DUSP8 EBP ECHDC3 EDA EDNRB EFNA1 EFNB1 EFNB2 EFR3B EGFL7 EGFR EHD2 ELAPOR2 ELOVL3 ELOVL6 EMCN EML1 EMP2 ENG ENOSF1 ENTREP1 ENY2 EPAS1 EPB41L5 EPDR1 EPG5 EPHB4 EPHB6 ERG28 ERVW-1 ESAM ESRP1 ESRP2 ESYT3 ETV1 ETV5 EVPLL EXD2 EXOC3L1 EZH1 F10 F11 F2RL3 F8 FABP4 FABP5 FADS1 FADS3 FAH FAM107A FAM167A FAM174B FAM177A1 FAM222A FAM89A FASN FASTKD1 FAXDC2 FBLN5 FBXO9 FCHO2 FCN3 FDFT1 FDPS FGD4 FGD5 FGF12 FGFBP2 FGFR4 FGGY FGL1 FGR FHDC1 FHOD1 FIBIN FIGN FITM2 FKBP1B FKBP5 FLCN FLT1 FLT3 FLVCR2 FMN1 FMO5 FNBP1L FNDC9 FOLR3 FOXA2 FOXF1 FOXO3 FOXP2 FRY FRYL FSTL3 FUT1 FXYD4 FXYD6 FZD4 FZD5 FZD8 GAB1 GAL3ST1 GALK1 GALNT15 GALNT18 GATA2 GBA2 GBA3 GBGT1 GCAT GCNT2 GCOM1 GDF10 GEMIN5 GFOD1 GGT1 GGTLC2 GHR GIMAP1 GIMAP8 GIT1 GJA4 GJC3 GLCCI1 GLDN GLO1 GLT1D1 GLUL GNA11 GNAQ GNMT GORASP1 GPC3 GPD1L GPER1 GPIHBP1 GPLD1 GPM6A GPM6B GPR141 GPR146 GPR157 GPR20 GPR4 GPX3 GRAMD2A GRIA1 GRK5 GRM8 GSTA4 GSTCD GSTM1 GSTM4 GSTM5 GTF3C3 H2AC16 H2AC20 H2BC5 H4C1 HACD1 HACD2 HAGH HAL HBS1L HCLS1 HDAC6 HECW2 HEY1 HHIP HIF3A HIP1 HIP1R HIRIP3 HLF HMBOX1 HMGCS1 HOGA1 HOPX HOXA5 HOXA6 HPCA HPCAL1 HPGD HPN HRCT1 HSBP1L1 HSD17B4 HSD17B6 HSPA12B HSPA2 HTATIP2 HTR3C HTT HYAL1 HYAL2 IBA57 ICAM2 ID1 IFNGR1 IGSF10 IL15RA IL16 IL17RB IL17RE IL18R1 IL18RAP IL1R2 IL22RA1 IL33R IL6R IL6ST IMPA2 INMT INPP5A INPP5K IP6K3 IRS2 ISY1 ITGA10 ITGA2B ITGA8 ITLN2 ITSN2 IVD IZUMO1 IZUMO4 JADE1 JAM3 JCAD JPH1 KANK2 KANK3 KANK4 KAT6B KBTBD3 KBTBD7 KCNB1 KCNJ8 KCNK17 KCNK3 KCNMB4 KCNS1 KCTD14 KDR KHDRBS2 KIAA0319 KIAA0408 KIAA1549 KIDINS220 KIF13A KIF1C KIR3DL2 KLF13 KLF15 KLF9 KLHL24 KLRF1 KLRG2 KRIT1 KRT72 KY LAMA2 LAMA3 LAMA5 LAMB1 LAMC1 LAMC3 LAMP3 LCN6 LDHD LEPR LGI3 LGI4 LIFR LIMCH1 LIMS2 LIN7A LMO7 LMTK1 LMTK2 LNX1 LOC102724197 LONRF3 LPCAT3 LPL LRATD2 LRCH2 LRP1B LRRC3 LRRC31 LRRC32 LRRC36 LRRK2 LRRN3 LRRTM2 LSAMP LSS LURAP1L LYPD5 LYSMD4 MACF1 MACROD2 MAGI1 MAMDC2 MAN2A2 MAN2C1 MAOA MAP2 MAP2K5 MAP3K13 MAP3K6 MAP4K2 MAPK13 MAPK14 MAPK4 MAPT MARVELD2 MATN3 MAVS MBIP MCCC1 MCEMP1 MCF2L MECOM MED17 MEF2A MEIS1 MEIS2 MERTK MFAP3L MFGE8 MFNG MFSD2A MGAM MGAT3 MGLL MGST1 MID1IP1 MIER2 MIGA1 MINDY1 MINDY4 MKLN1 MKNK2 MLH3 MLPH MLX MLXIPL MMAB MME MMP25 MMP28 MMS19 MMUT MPO MPP3 MPPE1 MRPL43 MRTFB MS4A15 MSANTD2 MSH4 MSMO1 MST1 MT1A MT1E MT1H MT1M MTARC1 MTARC2 MTERF2 MTRR MTSS1 MUCL3 MXD3 MYL3 MYLIP MYO1C MYO9A MYOT MYRF N4BP1 NAA15 NAGS NANOG NAT8 NAV2 NBEAL2 NCKAP5 NCOA3 NCR1 NDRG2 NDRG4 NDUFA10 NEBL NECAB1 NECAB3 NEDD4L NEDD9 NEK3 NES NETO2 NEXN NFE2 NFIC NHEJ1 NHERF2 NID1 NIM1K NIPA1 NIPAL3 NISCH NKAPL NKD1 NKPD1 NKX2-1 NLRP12 NOL3 NOL4L NOS1 NOSTRIN NOTCH4 NOVA2 NOXO1 NPNT NPR1 NPR3 NPTX1 NQO1 NRBP2 NRGN NRN1L NRTN NTNG1 NTRK3 NUDT16 NUP58 NXF3 OBSCN OCLN ODAM OGDH OLAH OLFM4 OLFML2A OPHN1 OPLAH OPN3 OR5I1 OR7A5 OSGIN1 OTC OTULINL P2RY1 P2RY12 P3H2 PABPC5 PACSIN3 PALD1 PALM2AKAP2 PAPSS2 PAQR5 PARD3 PARD6B PATJ PCBP2 PCDH1 PCDH11Y PCDH12 PCDH9 PCDHAC2 PCDHGA3 PCDHGC3 PCOLCE2 PCP2 PCSK2 PCSK9 PCTP PCYOX1 PCYT2 PDE6A PDE8B PDGFRA PDK4 PDLIM2 PDZD2 PELO PEX13 PF4 PFKFB2 PGC PGD PGS1 PHACTR1 PHACTR3 PHEX PHYHD1 PICK1 PID1 PIK3C2A PIK3R1 PINK1 PIP5K1B PIR PITPNM2 PKDCC PKDREJ PKHD1L1 PKN3 PKNOX2 PLA1A PLA2G12B PLA2G1B PLA2G3 PLA2G4F PLAAT3 PLAG1 PLCB2 PLCE1 PLCXD1 PLCXD3 PLEKHA7 PLEKHG3 PLEKHM3 PLIN2 PLIN5 PLLP PLXNA2 PMM1 PNMT PNPLA7 PODXL PON2 POPDC2 POPDC3 PPARG PPARGC1B PPEF1 PPFIBP1 PPL PPP1R13B PPP1R14A PPP1R21 PPP1R3E PPP1R9A PPP2R2D PPP2R5A PPP3R1 PPP4R4 PRDM16 PRDM2 PRDX6 PRELP PREX1 PRKAB2 PRKAG2 PRKAR2B PRKCD PRKCE PRKD1 PRKN PRODH PROSER2 PRR15L PRR16 PRRG4 PRTG PRX PSRC1 PTEN PTH1R PTPN21 PTPRB PTPRG PTPRM PTPRR PTPRS PXMP4 QDPR QKI RAB11FIP1 RAB11FIP2 RAB17 RACGAP1 RAD18 RAD21 RADIL RADX RAI2 RALGAPA2 RAMP2 RAMP3 RANBP3L RAP1GAP RAPGEF2 RAPGEF4 RAPGEF5 RAPH1 RASIP1 RASL10B RASSF7 RBM26 RBP2 RCSD1 RDX RENBP REPS2 RETSAT RGN RGS9BP RHOBTB2 RHOT1 RICTOR RIDA RILP RIMKLA RIMS3 RIMS4 RIN2 RIPOR2 RIPPLY3 RMDN2 RMND5A RNASE2 RNASE3 RNF112 RNF128 RNF144B RNF182 ROBO4 ROR1 RPP25 RPS4Y1 RPS6KA2 RPUSD3 RRAS RS1 RTKN2 RUNX1T1 RXFP1 S100A12 S100A14 S100A4 S100A8 S1PR1 SACM1L SAP30 SASH1 SBF2 SCAI SCAND3 SCD SCEL SCN1A SCN7A SCNN1A SDCCAG8 SDR16C5 SEC14L4 SEC22C SECISBP2L SELENBP1 SEMA3B SEMA3E SEMA3F SEMA5A SEMA6A SEMA6D SEPTIN4 SERINC3 SERPINA3 SERTM1 SESN1 SESTD1 SETD4 SETD5 SGCG SGF29 SH2D3C SH2D4A SH3BGRL2 SH3BP5 SH3D19 SH3GL2 SH3GL3 SHANK2 SHC3 SHE SHMT1 SHROOM2 SHROOM4 SIAE SIGLEC10 SIGLEC5 SIMC1 SIRPD SIRT4 SLAIN1 SLC10A4 SLC11A1 SLC14A1 SLC16A12 SLC19A3 SLC1A1 SLC22A15 SLC22A3 SLC25A16 SLC25A18 SLC25A38 SLC25A5 SLC26A2 SLC26A9 SLC27A3 SLC2A12 SLC31A2 SLC35D2 SLC35E3 SLC39A8 SLC40A1 SLC44A1 SLC44A2 SLC48A1 SLC51B SLC68A1 SLC6A4 SLC7A7 SLCO1A2 SLCO2A1 SLCO4A1 SLCO4C1 SLFNL1 SLIT2 SMAD6 SMAD7 SMAGP SMARCA5 SMCO3 SNRK SNTB1 SNX24 SNX25 SNX27 SORBS2 SORT1 SOSTDC1 SOX1 SOX13 SP100 SP5 SPARCL1 SPDYE1 SPEN SPIN4 SPOCK1 SPOCK2 SPRING1 SPRY4 SPRYD7 SPSB2 SPTBN1 SPTSSA SRGAP2 SRGAP2C SRPX SSTR1 ST6GALNAC3 ST6GALNAC5 ST7 STARD13 STARD3 STARD7 STARD8 STX11 STX12 STX3 STX6 STXBP3 STXBP4 STXBP6 SULT1A1 SULT1A2 SULT1A4 SULT1B1 SULT1C4 SUN2 SUSD2 SVEP1 SYBU SYCP2L SYF2 SYN2 SYNE1 SYNPO2L SYT15 SYTL4 SYTL5 TACC2 TAF1C TAFA4 TAL1 TALDO1 TAMALIN TAOK2 TAOK3 TAS1R1 TBC1D20 TBCE TBX2 TBX3 TBX5 TBXAS1 TCAP TCEAL2 TCEAL4 TCEANC TCF21 TCN2 TCTA TDRD10 TDRD9 TECPR1 TECPR2 TECTA TEK TENT5B TEX47 TFCP2L1 TFPI TGFBR2 TGFBR3 THRA THSD1 THSD7A TIGD6 TIMP3 TIMP4 TJP1 TJP2 TKT TLR4 TM7SF2 TMEM100 TMEM106C TMEM125 TMEM139 TMEM140 TMEM204 TMEM243 TMEM245 TMEM26 TMEM37 TMEM38A TMEM41B TMEM74B TMEM87A TMEM97 TMOD1 TMSB15A TMT1A TMTC1 TNNC1 TNNT2 TNS1 TNS2 TNS3 TOLLIP TOM1L1 TOX2 TP53I3 TPM1 TPO TPPP2 TPST2 TRAK2 TRIM25 TRIM4 TRIM56 TRIM58 TRIM7 TRNP1 TRPC3 TSC22D3 TSPAN12 TSPAN13 TSPAN14 TSPAN7 TSPYL2 TTC39A TTLL7 TTN TUFT1 TXNIP TXNRD1 TXNRD2 UBTD1 UCHL5 UGT2B10 UGT2B4 ULK2 UNC13B UNC13D UPK3B USHBP1 USP13 USP44 USP53 USP54 USP8 VAMP3 VAMP5 VEGFA VEGFD VEPH1 VGLL3 VIP VIPR1 VPS13D VSIG10 VSX1 VWF VXN WASF3 WASHC2C WDSUB1 WFDC12 WFDC5 WFIKKN1 WFS1 WNT3A WNT7A WSCD1 WWC2 WWC3 XIRP2 XK XKR6 XTBD1 YEATS2 ZBED2 ZBTB16 ZBTB8A ZC3H7B ZFHX3 ZHX3 ZNF106 ZNF114 ZNF185 ZNF23 ZNF30 ZNF366 ZNF385B ZNF467 ZNF493 ZNF577 ZNF589 ZNF596 ZNF620 ZNF641 ZNF704 ZNF718 ZNF75D ZNF765 ZNF77 ZXDC
Column: 12950_2021_284_MOESM1_ESM.xls-vs_IPF-IPF-DN

Genes (493): AANAT ABCA12 ACAA2 ACO2 ACTL8 ADCY9 ADGRL1 ADRA1B AEBP1 AFDN AIDA ALAS1 ALDH8A1 ALDOA AMZ2 ANKRD36 ANTKMT ANXA2 AP1M2 APOE ARHGAP28 ARHGAP44 ARL3 ARMC9 ARNT2 ARPP19 ASS1 ATF6 ATF6B ATP6V1D AUTS2 B4GALT1 BAIAP3 BEAN1 BMPR2 BNC2 BRWD1 BTBD3 BTG3 BUB1B C14orf132 C14orf93 C2CD5 C4BPA C5 CA11 CACNA2D1 CACNB3 CALCR CAMSAP2 CAND1 CAPZB CARF CAT CBS CBX4 CBX8 CCDC86 CCNK CCS CCT5 CD2AP CD33 CD44 CDC45 CDIP1 CDK16 CDK2 CDS1 CEBPB CELSR1 CEP162 CEP70 CERS6 CFAP44 CHST1 CLDN3 CLIC4 CLIP3 CLN3 CMKLR2 CNOT6 COL3A1 COL4A1 COL5A1 COL5A2 COL6A1 COPB2 CPSF1 CPT1A CPTP CRABP2 CRYBA2 CTNND1 CTNS CUL7 CYB561D2 DBI DCHS1 DESI1 DFFA DHX58 DIPK1A DLD DNAAF1 DNAJA3 DNMT3A DOP1A DPYSL3 DSCC1 DUSP11 DYNC2H1 ECH1 EFNA3 EFNB3 EGF EGFL6 EIF4G1 ELF4 ELOB EMC2 ENTREP2 EPHA7 EPPK1 EPS15L1 EPYC EXOSC4 EXT1 FARP1 FBXL6 FGB FGF18 FGFR2 FGG FIG4 FKBP1A FKBP4 FOCAD FOXA1 FTH1 FUT1 FZD1 GAL GAPDHS GBF1 GCNT2 GDF11 GDF15 GFER GHITM GJA1 GJA3 GLT8D2 GNAL GNAS GPAA1 GPR37 GTF2A1 GUSB H1-3 H1-4 H1-5 H2AP H2BC15 H2BC17 HAGH HARS2 HCFC1R1 HDGF HEATR1 HECTD3 HLA-DMB HLA-DQB2 HMG20B HOXB2 HROB HSP90AB1 HSPA12A HSPA8 HTATSF1 ICAM5 ICE1 IDH3B IFI30 IFNAR1 IFT122 IFT140 IGF2R IGFBP7 IL12A IL12B ILF2 IQGAP1 ISLR ISYNA1 ITSN1 KANSL1L KATNIP KCNJ4 KCNK12 KCTD13 KDM6A KLHDC3 KMO L1CAM L3MBTL1 LAMA4 LAMP3 LAP3 LBP LCMT1 LDHB LMF1 LRRC41 LSM14A LUC7L MAP3K11 MAPK8IP3 MAPK9 MAPRE3 MAST3 MAVS MBD4 MBOAT7 MBTD1 MC4R MDM4 MEA1 MED14 MEN1 MEST METRN MFN1 MFSD12 MGRN1 MIF MINDY2 MMP11 MMP13 MMP15 MMP2 MMS19 MN1 MPG MRGBP MRPS12 MSRB1 MTFR1 MTO1 MTOR MUC16 MYBL2 MYH4 MYH7B MYO10 NAA11 NABP1 NCAPD2 NCKIPSD NCOA3 NDNF NF1 NIT1 NKX2-1 NKX3-2 NMT1 NOX4 NPHP4 NPRL3 NR2F6 NRXN3 NT5DC2 NTRK1 NUAK1 NUPR1 NVL OPLAH ORC3 OSBPL10 OXA1L PABPC1 PAEP PAFAH1B1 PALM PANK2 PAPSS2 PATJ PAX1 PBX3 PCBP2 PCLAF PCNA PCOLCE PDCD6 PDE10A PDGFRL PEG10 PGAM1 PGAP6 PHF20L1 PHKA1 PHTF2 PIEZO2 PITPNM1 PKD2 PLA2G4A PLEKHA5 PLEKHG3 PLEKHM1 PLXNA3 PLXNB1 PMM2 POLR2I POM121L2 PPFIBP1 PPIE PPP2R3C PPP2R5E PPP4R3A PPT2 PRCC PRKACA PRKCG PRKX PRR14L PRSS12 PRSS16 PRSS53 PRSS8 PRUNE2 PSMB4 PSMF1 PTK7 PTPN1 PTPRCAP PTPRO PUF60 PWP1 RAB15 RAB27B RAB3D RAB40C RABEP1 RANBP17 RASSF9 RBM5 RGCC RGS1 RHBDF1 RHOBTB3 RHOT2 RIMBP2 RIMS1 RNF19A RNF32 RNF40 ROGDI ROR2 RORC RPL22 RRAGA RRBP1 SCGB1D2 SCGB2A1 SCN3B SCUBE2 SDC1 SDS SEC24D SEC63 SENP5 SGK1 SGSM2 SHANK2 SHB SIPA1 SLC12A8 SLC15A3 SLC25A28 SLC2A6 SLC34A2 SLC35E1 SLC35F2 SLC38A1 SLC52A2 SLC7A7 SMARCA5 SMCO4 SMUG1 SMYD3 SNED1 SNRNP25 SNX13 SNX27 SOX4 SPATA6L SPRED2 SPSB1 SPSB3 SPTSSA SQSTM1 SRD5A1 SRD5A3 SRPK2 ST14 ST6GALNAC5 STAT2 STK16 STUB1 STX4 STYXL1 SUGP1 SUSD4 SZT2 TANC2 TARDBP TBCB TCP11L1 TEDC2 TELO2 TENT4A TERF2IP TES THBS3 TIE1 TJP3 TLK2 TMC6 TMEM259 TMPRSS3 TNNI3 TNNT1 TOGARAM1 TOP2A TREM2 TRIB1 TRIM3 TRIP11 TSC2 TSC22D3 TSGA10 TSR3 TSSK2 TTC23 TTC3 TTC39A TUBB6 TUBG1 TULP3 TULP4 TUSC3 TWIST1 TYMS UBE2I UBE2Q1 UCP2 UFC1 UGDH USP2 USP21 UXS1 VGLL3 VPS28 VPS35L VTI1B WARS2 WASHC5 WASL WDR19 WDR26 WDR62 WFDC2 WIPI1 WIZ WNK1 WT1 YES1 YIPF3 YWHAH ZBBX ZBTB17 ZC3H3 ZNF174 ZNF34 ZNF395 ZNF460 ZNF573 ZNF623 ZNF692 ZNF7 ZNF75D ZNRD2 ZSCAN9
Column: 12950_2021_284_MOESM1_ESM.xls-vs_IPF-Esomeprazole-DN

Genes (496): ABCE1 ABI1 ACAA1 ACLY ACP1 ACP6 ADAT1 ADO ADRB2 AEN AGA AGL AGTR1 AKAP8 AKIRIN1 AKR1B1 ALDH3A1 ALG5 AMD1 ANAPC13 ANKHD1 ANKRD40 ANP32A ANP32B ANXA10 ARGLU1 ARHGAP26 ARHGEF1 ARHGEF2 ARID4A ASAP1 ASNSD1 ATP13A2 ATP5F1A ATP5MF ATP6V0A2 ATRAID B4GALT2 BAG2 BBS10 BBS4 BBX BCL2L1 BCL3 BIN3 BPHL BRD3 BTBD1 BUB3 BZW2 C12orf43 C1orf174 C2CD2 C9orf40 C9orf78 CAB39 CAMKK2 CAPRIN2 CASZ1 CBFB CBR3 CCDC59 CCDC85C CCDC92 CCNE2 CCNF CD320 CDCA8 CDH2 CDK6 CDKN3 CEBPG CEBPZ CGRRF1 CHCHD7 CHD1 CHMP2B CHMP6 CLCN4 CLIC1 CLINT1 CLPB CLUH CNIH3 CNOT7 COG2 COMMD3 COMMD4 COPS7A COQ10B COX5A CPVL CRLF3 CSNK1G2 CTDSP1 CTNNAL1 CTTN CXCL5 DACH1 DARS1 DBR1 DCXR DDX21 DDX3Y DDX54 DENND5A DET1 DHDDS DHRS2 DIMT1 DLC1 DMTF1 DNAJB1 DNAJB9 DOLPP1 DR1 DRAP1 DRG2 DUT DYRK3 ECI2 EDEM1 EEF1E1 EFNB2 EGFR EIF1AY EIF2D EIPR1 ELF1 EMC1 EMC6 ENTR1 EPN2 ERAP2 ERBIN ERCC8 ERH ERLIN1 EXOG EXOSC2 EXOSC8 EXOSC9 FARS2 FBXO11 FCGRT FGF2 FGFR4 FKBP14 FKBP2 FKBP3 FLOT2 FPGS FTO FXN FXR2 FZD7 GCA GCFC2 GDPD5 GEMIN4 GFOD1 GGA1 GIN1 GIT1 GLRX2 GMDS GNA11 GNA12 GNL3 GPATCH8 GPN1 GPN3 GPX2 GPX3 GSAP GTPBP8 H1-10 HAUS4 HBB HDAC1 HDGFL3 HEATR3 HEXB HKDC1 HMG20A HMGN1 HMOX1 HOMER2 HOXA10 HSPA1A IARS1 ID1 ID2 IER2 IER3 IKZF1 ILKAP IMP3 IMPA1 ING3 INPP4B ISCA1 ITGB4 JADE2 JMJD7 KAT6B KBTBD11 KDSR KLHL21 KPNB1 KRT10 LAMC2 LBH LCMT2 LETM1 LGMN LPCAT4 LSM2 LSM7 LY9 MACIR MAK16 MAN1B1 MANSC1 MAP2K5 MAPKAPK2 MARCKSL1 MBNL2 MBP MCOLN1 ME2 MED27 METTL5 MEX3C MGST2 MICA MICALL1 MINDY1 MIS12 MLLT11 MRPL23 MRPL33 MRPL35 MRPL46 MRPS10 MRPS11 MRPS27 MTERF1 MUC5AC MYLK MYO5C N4BP2L2 NARS1 NBEAL2 NDUFA1 NDUFAF4 NDUFB3 NDUFS1 NFKBIB NGLY1 NMB NOC3L NOP14 NPM1 NR1D2 NR3C1 NSL1 NSMAF NSMCE4A NUDT1 NUDT6 NUP88 NXT2 OXSM PACSIN3 PAK1 PAK1IP1 PAQR3 PCCB PCDH9 PDLIM4 PDSS1 PEBP1 PECR PEMT PEX12 PF4 PHB1 PHOX2A PIGB PIGC PIK3R1 PKIA PKN1 PLCL2 PLEKHJ1 PLGRKT PMEPA1 PMPCB PNKP PNO1 POLDIP2 POLE2 POLR2F POMGNT1 PPARD PPARG PPCDC PPIF PPM1A PPM1F PPP1R12A PPP1R8 PRDX4 PRKRIP1 PRR16 PRRC2A PSME1 PSPH PTPA PTPN6 PTPN9 PTRH2 PTX3 PUM3 PUS7 PXMP2 PYROXD1 RAB5A RBKS RCN1 RDH14 REG1A RELB RFK RIC8B RLIG1 RMI1 RNASEH1 RNF220 RNFT2 RNPS1 RPIA RPL15 RPL35 RPL36 RPL39 RPLP1 RPP40 RPS15A RPS26 RPS5 RRP15 RRP8 RRS1 RTF1 SCAND1 SCYL3 SDHAF3 SEH1L SELENOP SENP3 SERF2 SERPINA3 SERPINB1 SERPINB6 SERPINB8 SERPINE1 SF3A1 SFN SFPQ SFXN1 SGSH SIRT5 SKIC8 SLC1A4 SLC25A11 SLC25A37 SLC37A4 SLC66A2 SLC7A1 SLC7A11 SMAD3 SMAD4 SMOX SMS SMYD5 SNRPA1 SNRPD1 SNRPE SNRPF SNRPG SNX24 SPAG4 SPECC1L SQOR SRC SRPX SRRD SRSF3 SSBP1 SSNA1 SSR1 ST3GAL5 STEAP1 STOM SYDE1 SYNE2 TBC1D5 TBCA TBX2 TBX3 TCN1 TCTN3 TFAM TGFBR2 TGS1 THAP12 TIMM13 TIMM22 TIMM44 TIPARP TIPIN TJP2 TLE5 TLK1 TLR4 TM4SF1 TMED2 TMED3 TMEM11 TMEM222 TMEM87A TMEM94 TMUB2 TNFAIP3 TNFRSF12A TNFRSF1A TOR1AIP1 TRIAP1 TRIM16 TRIM68 TRIM9 TRIT1 TRMT61B TRPM4 TSC22D2 TSNAX TSPAN1 TTC19 TTC27 TTC31 TXN2 TXNL1 TXNL4B UBE2E1 UBE2V2 UFM1 UNG UPF2 UPK3A URB2 URM1 UTP14A VAMP4 VARS1 VEGFC VEZF1 VPS26A VPS35 VPS4A VPS4B WDR12 WDR3 WDR45B WDR7 WFS1 WIF1 WRN WWP2 XPO7 YJU2B YRDC YTHDF2 ZCCHC8 ZFAND6 ZFR ZMIZ1 ZMYM2 ZNF134 ZNF140 ZNF189 ZNF226 ZNF274 ZNF593 ZNHIT6
Column: 12950_2021_284_MOESM1_ESM.xls-vs_IPF-Esomeprazole-UP

Genes (45): ABCA12 AEBP1 APOE BNC2 CLIP3 COL3A1 COL5A1 COL5A2 CRABP2 DIPK1A DPYSL3 EFNB3 EGFL6 FGF18 GDF15 GLT8D2 IGFBP7 LMF1 MMP11 MMP13 NABP1 NTRK1 OSBPL10 PDGFRL PHTF2 PIEZO2 PITPNM1 PRUNE2 PTPRCAP RAB27B RGS1 ROR2 SCUBE2 SDC1 SDS SEC24D SOX4 SPSB1 SUSD4 TRIB1 TTC23 TWIST1 UCP2 WT1 ZNF174
Column: 12950_2021_284_MOESM1_ESM.xls-vs_IPF-45_common_elements_in_Esomeprazole-DN_and_IPF-UP

Genes (34): ADRB2 AGTR1 CLCN4 DCXR DLC1 DMTF1 EFNB2 EGFR FGFR4 GFOD1 GIT1 GNA11 GPX3 ID1 KAT6B MAP2K5 MINDY1 NBEAL2 PACSIN3 PCDH9 PF4 PIK3R1 PPARG PRR16 SERPINA3 SNX24 SRPX TBX2 TBX3 TGFBR2 TJP2 TLR4 TMEM87A WFS1
Column: 12950_2021_284_MOESM1_ESM.xls-vs_IPF-34_common_elements_in_Esomeprazole-UP_and_IPF-DN

Genes (26): AEN ALDH3A1 ANXA10 BAG2 BCL3 CDH2 CNIH3 DYRK3 GNL3 IER3 ITGB4 LY9 MEX3C MLLT11 PDLIM4 PMEPA1 RELB RFK SFN SLC7A1 SMAD3 SPAG4 STEAP1 TNFAIP3 TNFRSF12A TSPAN1
Column: 12950_2021_284_MOESM1_ESM.xls-vs_IPF-26_common_elements_in_Esomeprazole-UP_and_IPF-UP

Genes (36): ADRA1B AFDN ARHGAP28 ARHGAP44 ARMC9 AUTS2 BMPR2 CARF CAT CBS CLN3 CTNND1 FUT1 GCNT2 HAGH LAMP3 MAVS MMS19 NCOA3 NKX2-1 OPLAH PAPSS2 PATJ PCBP2 PLEKHG3 PPFIBP1 SHANK2 SLC7A7 SMARCA5 SNX27 SPTSSA ST6GALNAC5 TSC22D3 TTC39A VGLL3 ZNF75D
Column: 12950_2021_284_MOESM1_ESM.xls-vs_IPF-36_common_elements_in_Esomeprazole-DN_and_IPF-DN

Paper: PMC8136131
